Gene lists read by software from the paper's tables and supplementary files (Rummagene). Names were converted to human gene symbols, whatever the organism studied; row order is not kept.

Genes (43): ADAM12 AGAP1 ANXA3 B4GALT6 BMP1 C14orf39 C1QA C1QB C1QC CAMK2B CAMP CD74 CDKN2C CGNL1 COL19A1 DLGAP1 DSP EPS8L1 FCN1 GCA GDF3 GFI1 KCNH7 KCNQ5 LILRB3 LY75 MMP14 MTUS2 NPR1 OLFM4 OPTN PIP5K1B PTGS1 S100A8 SELENOM SEPTIN5 SERPINE1 SERPINE2 SLC15A2 SYCE1 THBS4 TTC21A VILL
Column: JCMM-24-13472.nxml--Symbol
Caption: To gain insight into the biological and molecular pathways affected by Tgif**1**  Differentially expressed genes in Tgif1−/− vs Tgif1+/+ leukaemic cellsSLC15A2EPS8L1DLGAP1GDF3CAMK2BCOL19A1KCNQ5VILLCGNL1CDKN2CLILRB3SELMLY75ANXA3AGAP1TTC21APIP5K1BB4GALT6PTGS1OLFM4DSPGFI1Plekha6SEPT5OPTNKCNH7FCN1S100A8GCASERPINE2CAMPSERPINE1RetnlgCD74C1QBC1QCADAM12C1QAMMP14THBS4BMP1NPR1MTUS2SYCE1C14orf39

Paper: PMC7701585
